Paper: PMC9584945
Source: Rummagene, which extracts columns of genes from supplementary tables. Genes are given as human symbols even where the study used another organism, and not in the table's order.

Column: 41467_2022_33862_MOESM4_ESM.xlsx-3a-Unnamed_1
Genes (676): GNAQ SERPINB6 AHSG TLN1 CAPN1 PRDX2 GNAI2 COL1A1 KRT16 RPL24 CCT5 DDOST RPLP2 PEBP1 FGB RPS18 ARL6IP5 HSP90AA1 ASAH1 EPB41L2 ENO1 HNRNPA2B1 GNB2 PSMA5 ARL8B TGM2 COPB2 PSMB6 SND1 CYB5R3 IDH1 FLOT1 SRM TUBA1B BCAP31 NPEPPS NAP1L1 ATP6V1A ATP1B3 ACSL3 EMILIN1 AKR1B1 RAB13 ARPC2 HSPD1 B2M GSTO1 KIF5B YBX1 PSMC6 CAV1 KRT14 S100A11 TAGLN AP2A1 VASN CAPZA1 SLC1A5 DSC1 RPN2 RPL29 PGAM1 STXBP3 ANXA11 NME2 TMEM43 CAPNS1 DSG1 AP2M1 PBXIP1 TPM3 GNA13 HBE1 PCYOX1 RPSA SPCS2 DNPEP TUBB RPS16 MRGPRF NECTIN2 IQGAP1 PHGDH NRP1 CCDC80 WNT5A MME PSMC4 PPP2R2A EZR GJA1 PLD3 PSAP GSPT2 STX7 CTSD VCAM1 MVP CAMK2D GNAS C4B ATL3 GNAI3 CTNND1 CDH13 RHOG PSMB1 CAPZB CXCL1 EIF3E RALA KRT6B CSRP1 GDI2 TXNRD1 TUBA1C HGS RTCB TUFM LPAR1 PEPD PRNP MOXD1 TALDO1 ITGB1 HLA-C PFKP PGK1 KRT6A ABCC4 HMGA1 CAP2 LASP1 BLVRB COL6A2 PCOLCE SLC25A3 SGCD LAMP1 CD99 AARS1 RAN PLXNB2 CD81 EIF3I HSPA9 CD47 PLEC PPP1CA MAN2B1 DCD RPL27 GNB4 CNP FTH1 DDAH2 ADH1B H4C1 CTSB RPL19 RPN1 DSTN LAMP2 LTBP2 CSTB MMP14 CLU BASP1 RAP1B ITGA2 REEP5 PDIA4 CD151 CLTC PPP2R1A PSMD11 PCBP2 LMNA MSN COL3A1 ICAM1 HSP90AB1 PSMD12 MRC2 CDH11 CCT4 RPS20 PFN1 RAB2A SLC3A2 CEMIP RPS27 SERPINH1 ADH5 GNAI1 CD276 SQSTM1 CLIC4 TPT1 SPTBN1 COL12A1 FDPS AHCY SCARB2 PPIB DBN1 NME1 RPL3 CCT7 ITGA5 KRT78 ACO1 PRDX3 P4HB LDHA IGF2R ACLY PTX3 CANX KRT10 VDAC2 ISG15 RPL10A KRT2 NSF IMPDH2 LONP2 SDCBP GBE1 DPYSL2 CLIC1 CARS1 MPZL1 SLC44A2 VCL CALU RAB1B RPS4Y2 RUVBL1 RPS2 ACTN4 ACTR3 HNRNPD RHOA CCT6A FZD1 ATP5F1B G6PD CAPZA2 RAB7A VIM PTK7 FSCN1 ITGA11 RAP2A FTL PPP2CB GAPDH ACSL4 RPS9 RHOC PABPC1 APOD MMP2 ACTC1 ANPEP PRKCSH EFEMP1 HNRNPK FN1 EEF1A1 PDLIM7 RPS25 CYFIP1 CDH2 HSP90B1 PSMA4 CCT2 CTHRC1 PSMA6 CSTA VDAC3 ANXA5 RTN4 RNPEP EIF3CL TUBB4B EEF1B2 RPL27A ESYT1 MYL6 GSR ANXA4 TPI1 LGALS1 VN1R5 PDIA3 PCBP1 ACTR2 RAB34 DHRS7 CALR TKT HARS1 CAPN5 NCSTN EVA1B SCP2 PSME1 HINT1 RAB8B KLC1 PSMD1 EIF4A1 SRSF3 PRDX1 RPL7 DYNC1H1 CPNE1 DNHD1 FLOT2 PLAT DSP RAB10 PGRMC1 RPLP0 ATP6V1G1 AHNAK LRP1 PSAT1 RAB8A TAGLN2 RALB RECK CACNA2D1 VDAC1 PRDX6 RPL8 ALDH9A1 CDC50A EIF3A PYGB LMAN2 FZD7 PSMD14 VAT1 NIBAN2 PARK7 RPL12 PFN2 PSMD3 ARHGDIA IGF2BP2 ANTXR1 GANAB COPS4 ARPC1B FZD2 PRAF2 ZYX ATP6V1B2 FAT1 NARS1 ALDOC RPL18 CD59 SLC2A14 GLRX CD9 KRT5 ERLIN2 MAT2A TIMP1 NAMPT GPI RPL13A MDH2 PDCD6IP RHOB YBX3 RCN1 YWHAZ PIP4K2A PGM3 ATP2A2 WARS1 KRT17 CAVIN1 COL6A3 NQO1 RAB14 ESD IGFBP5 RPL13 EIF3F PAFAH1B2 STOM S100A6 FLG2 GNG12 FARP1 SOD1 DCN CS DPP4 COMT ABCC1 RPS13 SNRPD3 EEF1D THY1 HSPB1 YWHAG ACTR1A RPL30 GNA11 TPM4 IL6 ITGA1 CPNE3 ATP2B4 RRAS2 STAM PSMB5 SLC2A1 SERPINE2 GRIA1 FLNC RPL23A MFGE8 UQCRC1 NT5E HSPA5 STAT1 ATP2B1 ANXA2 PIP HNRNPA1 TMEM119 COTL1 ARHGAP1 TFRC MYL9 LAMC1 HSD17B4 QSOX1 RPL4 HSPE1 RPS15A LDHB CFL1 CCT3 KRT1 THBS1 PGRMC2 MYOF RRAS EHD1 ATP5F1A COL1A2 GPX8 PDIA6 EEF2 ARPC3 VCP PKM CAP1 HEBP1 MYO1B CTSC H1-3 EDIL3 IGFBP7 ACTG1 RPL22 ARPC5 RAB11B CD82 F3 CCT8 SLC25A5 SNRPB CAND1 APEH YWHAQ MCAM RPS19 DARS1 PSMC2 H2AX GPX1 YWHAE RPL6 HTRA1 LGALS3 COL6A1 ERBB4 HBA1 CPNE2 SH3BGRL3 CLDND1 HSPA4 NRAS TUBB2A FLNB ARF1 MTPN H1-5 HLA-B ATP12A ITGA3 GDF15 PDGFRB H2BC18 COPA STON2 TXN SLC44A1 CAT RPL10 JUP CD44 MARCKSL1 GFM2 CALD1 VPS35 RPL35 CDC42 ANXA6 ATP1A1 PRDX5 RPS8 PSMA1 GPC6 RPS3A GREM1 RDX CTNNA1 TPBG ANXA1 TGFBI BSG PRDX4 RAB9B HRNR PSMA7 CKAP4 PAFAH1B1 RPS14 WDR1 RAB3B CORO1C SPTAN1 CD63 EHD2 ATIC CYBRD1 NPM1 GLIPR2 HNRNPA3 SOD2 UBA1 RPL17 MYO1C DDX39B YWHAH MDH1 GNG5 SFRP1 RPS4X EPRS1 FASN RPS27A DPYSL3 S100A13 FLNA CSPG4 CNDP2 RTN3 PGD PLS3 HEXA TRPA1 MYH9 TUBB3 RAB5C DYSF RPL28 EIF5A STX4 MYH10 RACK1 CTNNB1 TCP1 ITGAV PDLIM1 MIF HSPA1B DDAH1 BST1 MYL12B GSTP1 RFTN1 SNX18 CAPN2 VCAN MYLK UCHL1 ACTN1 EEF1G RPL26L1 FAP MYO9B A2M HLA-A UGDH FHL1 NPTN KPNB1 CRIP2 ALB GNS RPL23 SLC7A5 RUVBL2 RAC1 RAB1A ARPC1A RNH1 RPS6 KRT9 EGFR MDK CAVIN3 GSN SNTB2 APOE TNC AK1 PSMD2 ALDOA AP3S1 RPL11 EHD4 RPS3 PDCD6 HSPA8 TUBB6 MTHFD1 LAP3 HEXB ARPC4 ALCAM RPL7A SEC22B GDI1 KRT84 RPL36A STIP1 MARCKS TNKS RPL15 GNB1 RPS23 RPL14 DCTN1 ENG CBR1 RAB23 RAB35 YWHAB UTRN PLP2 COL4A2 FERMT2 PPIA

Column: 41467_2022_33862_MOESM4_ESM.xlsx-3a-Unnamed_32
Genes (33): HBE1 FAT1 SNX18 PTK7 LMAN2 EPRS1 IL6 PSAT1 CSTB SRSF3 STAM TNKS NME2 EIF3CL FGB ITGAV MPZL1 VN1R5 NQO1 ITGA11 RAB34 PRDX3 MCAM EPB41L2 MME DHRS7 RFTN1 ARF1 EDIL3 TPBG A2M RPN1 TUBA1C
